Gene lists read by software from the paper's tables and supplementary files (Rummagene). Names were converted to human gene symbols, whatever the organism studied; row order is not kept.

Genes (19): EGFR, JUN, ESR1, PTPN11, FYN, STAT3, JAK1, PTK2, JAK2, STAT5A, IGF1R, PIK3CA, AKT1, LCK, MAPK14, MAPK1, SRC, MAPK3, JAK3
Column: main.nxml--Gene
Caption: main target proteins and 7 active ingredients were choosed for the molecular docking technique. **Table 3**  The binding energy and interacting amino acid residues of active component with core proteins related to breast cancerGeneTyrosine-protein kinase JAK1STAT3MAPK14JAK2JAK3Focal adhesion kinase 1PTPN11IGF1RSRCLCKAKT1EGFRPhosphatidylinositol 4,5-bisphosphate 3-kinase catalytic subunit alpha isoformSTAT5AMAP kinase-activated protein kinase 3Tyrosine-protein kinase FynMitogen-activated protein kinase 1JUNEstrogen receptor

Genes (12): MAPK14, JUN, JAK3, AKT1, JAK2, EGFR, PTPN11, LCK, IGF1R, STAT3, STAT5A, SRC
Column: main.nxml--Receptor

Genes (126): ABCC6, GSTP1, PLA2G4A, TYMP, SLC47A1, CYP2C18, CYP2B6, CYP2C19, SLC29A1, A2M, CYP2C8, ORM1, CYP1A1, FPGS, SLC22A7, SLC22A6, UPP2, ABCB1, SLC6A2, CASP9, MT1A, SLC47A2, SLC15A1, CYP3A5, MPO, EGFR, ABCC3, FOLR2, SLC22A11, CYP1B1, EBP, CYP19A1, CYP3A7, SULT2A1, SLC16A1, SLC6A3, MAPK8, SLC10A1, FMO3, UGT1A10, ALB, ABCC11, UGT2B17, CYP4A11, ABCG2, KCNH2, ABCB11, PPAT, SLCO1A2, CYP2D6, SLC6A4, TF, XDH, COMT, SRD5A1, MPG, SLC31A1, FDPS, PTGS2, SLC19A1, POR, SLCO4C1, ABCC5, SOD1, CYP2A6, ABCC2, SLC22A10, SLC31A2, SLCO1C1, FMO1, ABCC10, BCHE, NQO1, DHFR, ESRRG, ERBB2, AOX1, CYP3A4, ATP7A, SLCO1B1, SLC51B, SLC46A1, GSTM1, PRKCA, SERPINA7, ESR2, NR1I2, ABCC4, CYP2C9, ERBB3, UCKL1, SLC36A1, SLCO1B3, SLCO4A1, CYP2E1, SULT1E1, GGPS1, AR, CYP1A2, SLC22A2, UMPS, ESR1, UGT1A1, MTHFR, SLC51A, MT2A, ABCC1, UPP1, UGT2B7, FOLR1, ATIC, CES1, ATP7B, CASP3, SLCO3A1, DPYD, ABCA1, SLC22A8, SULT1A1, SLCO2B1, SHBG, TYMS, TOP2A, PGD, ATOX1, GGH
Column: mmc3.xlsx-Sheet1-Unnamed_1
Caption: Multimedia component 3

Genes (141): EPHB2, AKT1, NCOA3, FASLG, EGFR, PRLR, SNCG, CYP2A6, CHRNA3, BCAS4, PTPRF, CTNNB1, LTO1, RAD51, HIC2, CCDC110, BAX, PPM1D, RABL3, POLD1, AURKA, XRCC3, DLEC1, PPP2R1B, BRCA1, PRKN, FH, PIK3CA, RAD51D, KRAS, DLC1, IL1RN, EHBP1, VOPP1, CT47B1, BUB1B, BUB1, RAD54B, RNF43, ADH1B, MAD1L1, ACVR1B, CDH1, KLF6, TP53, FGFR4, RB1, PBOV1, CAGE1, POLE, CHEK2, PMS2, STK11, MSMB, IQGAP1, HABP2, RAD51C, PTPRJ, NKX2-1, BARD1, PTEN, SMAD4, GALNT12, CCND1, APC, DCC, PALLD, HOXB13, OPCML, TFF1, HEPN1, MSH2, HMMR, MAP3K8, FGFR3, DNAI7, FLCN, NRAS, BCAS2, BCAS1, MPO, HRAS, POU2AF3, BRIP1, CTTN, PLA2G2A, TLR2, DAB2, BRAF, BCAR3, TGFBR2, PDGFRL, ZFHX3, AXIN2, CHRNA5, ALDH2, AR, CASP8, NQO1, RB1CC1, PTPN12, SRC, ESR1, SMAD7, CDK2AP1, EPCAM, EIF4G1, BLACAT1, CT83, MCC, BRCA2, RHBDF2, MUTYH, ATR, ERBB2, SASH1, ELAC2, PHB1, MXI1, SLC67A1, MSH6, NQO2, RAD54L, MLH3, IL1B, CDKN2A, CASP10, RNASEL, SCAI, HIC1, SRGAP1, ST7, BLCAP, FOXE1, ATM, PALB2, IRF1, EP300, MLH1, ERCC6, FGFR2
Column: mmc3.xlsx-Sheet1-Unnamed_3
Caption: Multimedia component 3

Genes (289): TFDP1, TMEM108, IHO1, EPSTI1, CT45A1, HSPB9, CNOT9, KNL1, GKN2, TMEFF1, CSAD, CT45A2, CT47A7, CT47A1, ATAD2, LETMD1, OIP5, MORC1, FAM168A, SLC4A1AP, LY6K, GAGE8, BRINP1, BAGE5, HORMAD1, GPAT2, PRM1, CT45A5, MAGEB4, TTK, TSSK6, XAGE1A, DNAI7, TEX101, SPANXC, TDRD6, CTNNA2, SSX2B, HID1, PAGE5, TULP2, SYCP1, DDX43, TEX15, LYPD6B, VOPP1, MAGEC2, LUZP4, CT45A8, EPPIN, DLC1, IGSF11, BRCA1, BCAR3, SCAI, BCAR1, ECRG4, DDX53, ERG, CRISP2, IL13RA2, BLCAP, FAM133A, CALR3, CEP55, CT47A10, MAGEC3, GPATCH2, MAGEC1, TEX14, DCAF12, CPXCR1, RMC1, ARX, CT47A12, CT47A8, SMIM22, PTEN, PBK, CIMAP1A, AKAP4, SPACA3, TPTE, SYTL2, CDK2AP2, SPEF2, PBOV1, FMR1NB, NTPCR, SPANXD, POTEE, KDM5B, TFDP3, FTHL17, BAGE4, SPANXN2, TAF7L, DEPDC1B, CCDC33, CT83, TMEFF2, CT45A3, MAGEB2, CTAGE1, MAGEA9, CASC3, SPAG4, MCC, NOL4, NLRP4, MAGEA3, CIMIP1, GREB1L, BAGE3, RTL6, CT45A9, NDUFC2, XAGE3, BRDT, PRAME, FILIP1L, LRATD2, GOLGA6L2, POTEB, POTEG, CT45A7, ZNF165, TSGA10, SEMG1, CT47A5, MAGEA10, MAGEB3, TENT5D, LIPI, CT47A9, GAGE2A, RHOXF2, BPHL, OTOA, CXCL14, XAGE5, ROPN1, POTED, POU2AF3, PRAC1, PNMA3, SYCE1, SSX2, BLTP2, TDRD1, SPANXB1, CT47A6, SPANXA1, CCAR2, MAGEA4, CT47A11, MRPS11, XAGE2, HIC2, GAGE1, COX6B2, MAEL, CAGE1, HEPN1, SNCG, LDOC1, BCAS2, CCDC110, ICE2, CT45A10, PLAC1, LEMD1, GREB1, POTEC, CENPW, C4orf46, GAGE7, LSM1, BLID, BRCA2, SLC49A4, DKKL1, PRAC2, BCAS4, PRSS50, TBC1D3, OVCA2, SPO11, MACC1, DLEC1, MAGEB5, PRSS54, MAGEA11, MUCL1, RPL13, CTAG1A, CT47A3, HEATR6, CT55, FGF4, ENTR1, CSAG2, ST18, TOMM6, HIC1, CT47A2, MAGEB1, MLH1, ACTL8, RBM46, SPATA19, OCIAD2, CIP2A, MAGEA2, CT47A4, MAGED2, MAGEA12, MAGEA1, CCDC62, SPANXN3, GAGE4, ARMC3, MYCL, SDCCAG8, CTAG2, SPANXN1, PRM2, ANKRD45, ODF1, ODF4, ANKRD30A, AGR3, CT47B1, SLCO6A1, C14orf93, PASD1, CT45A6, GAGE6, MAGEA8, SAGE1, ELOVL4, HELZ, BAGE, MSH2, TCIM, CSAG1, SPANXN5, TSPY1, PIWIL2, CTAG1B, SPAG9, SSX1, POTEH, CABYR, BCAS1, SPANXN4, ADAM2, SPMAP2, ADAM29, POTEA, OCIAD1, CRACD, IGF2BP3, MAGEA6, DERPC, ODF2, LDHC, KIF20B, GOLM2, BCAS3, ACRBP, BRMS1, GAGE5, PRICKLE4, NUF2, MAGEB6, CTCFL, DPPA2, AKAP3, LTO1, SPINK7, LZTS1, NXF2, SPA17, CHD1L, BRMS1L, C1orf74, CEP290, FATE1
Column: mmc3.xlsx-Sheet1-Unnamed_4
Caption: Multimedia component 3

Genes (129): MET, CSF1R, CYP11B1, CD3G, CDK6, DDX5, MSLN, XIAP, CA2, ENG, TUB, PDCD1, TUBB, TOP2A, PTPN1, TGFB2, FGFR3, CD3E, CXCR4, NR3C1, RXRG, CD274, MUC1, CEACAM5, EPCAM, PGR, AKT1, PIK3CB, MC4R, AXL, NQO2, HR, ADRB2, CDK1, BRCA2, ADAM10, IMPDH1, AURKA, TFF1, CSF3, JAK2, HSP90AA1, ABCG2, SGO1, PIK3CA, PIK3CD, CA6, CDK4, HSPB3, SNCG, CA1, PI4KA, APH1A, SLC39A6, MELK, SIGMAR1, AKT3, ESR2, HDAC9, NCOA3, CA14, GNRH1, CLU, MKNK1, MKNK2, ABL1, CA12, STS, ERBB2, HDAC1, POR, CSF2, PROM1, MTOR, ESR1, ADAM17, AR, S1PR3, SLAMF7, A4GALT, HSP90AB1, TPBG, FGFR1, MAPKAP1, CA4, PIK3CG, TEK, TERT, HSPB1, ANGPT2, CYP19A1, GLS, TNFSF4, IL12B, IGF1R, SRC, PDGFRA, IFNGR2, CHRNA7, IGF2, PLA2G2A, NMBR, EGFR, LHCGR, CA9, PDF, ANGPT1, TNKS, TOP1, CYP17A1, ERBB3, DRD2, EEF2K, NR1H4, ROR1, INSR, S100A4, CEACAM3, JUP, TOP2B, FGFR2, GRPR, CRYGD, PLAU, CD70, IMPDH2, VEGFA, CHRM1, KDR
Column: mmc3.xlsx-Sheet1-Unnamed_5
Caption: Multimedia component 3

Genes (227): INSR, MAPK3, ABL1, CASP7, CHRM2, CTRC, CCR5, TNKS, CA1, CAPN1, TRPV3, SCN5A, PTPN2, MAPK9, STAT3, CYP1A2, CHRM3, APP, SERPINA6, SRD5A1, CHRM5, HTR2A, HTR7, FABP5, STAT5A, LCK, CTSL, XPO1, HMOX1, PLA2G1B, HSD17B3, JAK2, AGTR1, PRKCG, PRKDC, CDC25A, SCN9A, GSK3B, TNKS2, SHH, RORA, PPARA, SLC6A4, PLAU, SLC6A3, GABRA1, NR3C2, PTPN6, SHBG, DCTPP1, SQLE, KDR, KCNH2, FAAH, TBXAS1, BCL2, ADRB1, PDE10A, CYP2A6, NT5E, AURKA, CXCR2, CHRM1, YES1, ADRA1B, MIF, CTSG, IGF1R, PDE3A, JAK3, HCRTR2, TOP2A, PDE4B, FKBP1A, TDO2, EPHB4, KIT, SYK, PGR, PRSS1, RORC, NLRP3, PPARD, FABP3, TPO, EDNRA, PTGS2, CASR, ESR1, JUN, CNR2, DRD4, FGFR1, NR1H3, PTPN11, MCL1, BRAF, MDM2, JAK1, PTGS1, ADH1C, CTSK, CA9, CEL, LSS, BCL2L1, CASP6, PABPC1, FABP4, GABRA5, ADRA1A, CNR1, ADH1A, MAPK1, CSF1R, ALOX12, CDC25C, ADORA1, ADRB2, FLT4, AR, PRKCA, HSD11B2, ALOX5, HSD11B1, PIK3CB, SCN2A, NR1H2, ADORA2A, TEK, EDNRB, CASP3, NOS1, CCKBR, BDKRB1, GRIN2B, CYP2C19, HTT, MAPK8, CYP19A1, AURKB, F2, SCD, GRM5, IMPDH2, FLT3, MPO, TTK, IDH1, SRD5A2, BRD4, TRPM8, PRKCD, HRH2, PPARG, PTGES, CAPN2, CASP8, PLA2G6, NPC1L1, ADH1B, MAOA, CES2, SMO, TRPV1, CCKAR, CYP2D6, ESR2, NTRK1, HSD17B2, RIPK1, DRD2, NOS3, CDK2, RPS6KA5, HMGCR, HCRTR1, AKT1, PRKCH, PIK3CA, NR3C1, KCNA5, MAOB, CYP11B2, CYP11B1, CYP2C9, IDO1, SCN3A, GBA1, STK3, BRS3, ATP12A, TRPA1, NOS2, ADK, LIPE, FYN, CTSB, MAPK14, CASP1, ADRA1D, EGFR, RAF1, CTSD, SREBF2, PTK2, KAT2B, DRD3, HDAC6, MET, ALOX15, RPS6KB1, CYP17A1, ERBB2, MTOR, HPGDS, HDAC1, PARP1, PTPN1, MAPK10, SIGMAR1, CTRB1, CYP3A4, TYK2, FABP1, SRC, CYP51A1
Column: mmc2.docx-0-Symbol
Caption: Multimedia component 2

Paper: PMC10681924
